Source: Rummagene, which extracts columns of genes from supplementary tables. Genes are given as human symbols even where the study used another organism, and not in the table's order.

Genes (18): COX7B2, COX4I2, COX6B2, COX8C, COXFA4, COX7A2, COX7B, COX6A2, COX7A2L, COX5B, COX7C, COX6A1, COX6C, COX8A, COX5A, COX6B1, COX7A1, COX4I1
Column: Table2.XLSX-Sheet1-Gene_Symbol
Caption: Click here for additional data file

Paper: PMC10065195
